Paper: PMC7714942
Source: Rummagene, which extracts columns of genes from supplementary tables. Genes are given as human symbols even where the study used another organism, and not in the table's order.

Column: Table_1.xls-diff_gene_immune_table-Unnamed_0; Table_2.xls-uni_cox_result_os-Unnamed_0
Caption: shown in Figures 1A, B . Detailed information of AML-related IRGs is given in **Supplementary Table 1**  Click here for additional data file
Genes (603): AAMP ABCA1 ABCG1 ABL1 ACAP1 ACE2 ACHE ADAR ADCY8 ADIPOQ AGER AHR AHSG AICDA AIM2 AIMP1 AIP AIRE AKNA ANGPT1 ANKRD17 ANO6 ANXA2 APCS APOA1 APOBEC3A APOBEC3B APOBEC3G APOH AQP3 ARG1 ARHGAP15 ARRB2 ASCC3 ATF3 ATG9A AVP BCAR1 BCL10 BCL2 BCL2A1 BCL3 BGN BID BIRC3 BIRC5 BMX BST2 BTN3A1 BTN3A2 BTN3A3 C1QA C1QB C1QBP C1QC C1R C1S C2 C3 C4A C4BPA C4BPB C5 C5AR1 C6 C8A C8B C8G C9 CALCA CALM1 CAMKK2 CAMP CAPRIN1 CARD16 CARD6 CASP1 CASP12 CASP4 CASP6 CASP8 CCDC88A CCL1 CCL17 CCL2 CCL5 CCNA2 CCR3 CCR4 CCR7 CD14 CD180 CD200 CD22 CD27 CD274 CD300A CD300E CD300LF CD37 CD53 CD63 CD8A CDK6 CEACAM1 CEACAM8 CEBPB CEBPD CEBPE CFB CFH CFLAR CFP CFTR CISH CLEC1B CLEC4D CLEC4E CLEC6A CLEC7A CLEC9A CMA1 CNPY3 COX5B CR2 CRP CSF2RB CSK CTLA4 CTSB CTSD CTSH CTSK CTSS CXCL11 CXCL12 CXCL14 CXCL2 CXCL8 CXCR1 CXCR3 CXCR4 CYBA CYTIP DAB2IP DCD DCN DDX1 DDX21 DDX41 DEFA4 DEFA5 DEFA6 DEFB1 DHX33 DHX58 DLK1 DMBT1 DNM1L DOK3 DUSP1 DUSP16 ECSIT EDN1 EGFR EGLN2 EGR1 ELANE ELMOD2 ELOB EPOR EPS8 ERAP1 ERN1 ETS1 F11 F2RL2 F2RL3 FADD FANCC FBXW5 FCGR1A FCGR2A FCN1 FCN2 FCN3 FFAR2 FOXO3 FPR1 FPR2 FREM1 GAB1 GATA4 GATA6 GBP2 GLRX GNAI2 GNB2 GOPC GP2 GPSM1 GRK5 GRN GSK3A GZMM HACE1 HAMP HAVCR2 HDAC11 HDAC2 HIF1A HLA-E HMGB1 HMGB3 HMOX1 HOXA9 HP HRAS HRG HSF1 ICAM1 IDO1 IFI16 IFI27 IFI6 IFIT1 IFIT2 IFIT3 IFITM1 IFITM2 IFITM3 IFNAR1 IFNB1 IFNG IFNGR1 IFNGR2 IFRD1 IGF1R IKBKG IL10 IL12A IL13RA1 IL15 IL17A IL17RE IL18 IL18R1 IL19 IL1A IL1B IL1R1 IL1R2 IL1RAP IL2 IL22 IL22RA2 IL23A IL27 IL2RB IL2RG IL31 IL32 IL33R IL36R IL4 IL4R IL6 IL6ST IL7R IMPDH2 INPP5D INSIG1 IP6K1 IRAK1 IRAK1BP1 IRAK2 IRAK3 IRAK4 IRF1 IRF2 IRF3 IRF6 IRF7 IRF9 ISG15 ISG20 ITGA3 ITGAM ITGAV ITGAX ITGB1 ITGB2 ITGB3 ITPR1 ITPR3 JAK3 JAM3 JMJD6 JUN KIR3DL2 KITLG KLK1 LAT LCN2 LEP LGALS1 LGALS3 LGALS4 LGALS8 LGMN LILRA2 LILRA4 LRRFIP2 LRRK2 LST1 LTB4R LTBR LY9 LY96 LYN MAP1LC3C MAP2K2 MAP2K3 MAP2K6 MAP2K7 MAP3K8 MAPK1 MAPK14 MAPKAPK2 MARCO MASP1 MASP2 MAVS MBL2 MEFV MFN2 MKNK1 MMP12 MMP7 MMP9 MRGPRX2 MSR1 MST1R MTOR MUL1 MX1 MX2 MYD88 NAIP NAMPT NEU1 NFATC2 NFATC3 NFIL3 NFKB2 NFKBIA NFKBIB NFKBIE NKIRAS1 NKIRAS2 NLRC4 NLRC5 NLRP1 NLRP11 NLRP12 NLRP14 NLRP3 NLRP6 NLRP7 NLRX1 NOD2 NOX4 NOXA1 NR1H4 NR4A3 NRAS NRIP1 NTN1 NXN OAS1 OLFM4 OPTN ORAI1 OTUB1 OTUB2 OTUD5 OTUD7B P2RX7 P2RY14 PACSIN1 PCBP1 PCBP2 PDCD1 PDE12 PELI1 PELI3 PGLYRP1 PGLYRP2 PGLYRP3 PGLYRP4 PIAS3 PIAS4 PIN1 PKLR PKN1 PLA2G2A PLAUR PLCG2 PLG PLK1 PLSCR1 PMAIP1 PPARG PPARGC1A PPIA PPP1CA PPP4C PQBP1 PRKACA PRKCD PRKDC PRKRA PROS1 PSMA7 PSTPIP1 PTAFR PTEN PTGES PTGS2 PTK2 PTK2B PTPN11 PTPN6 PTPRC PTX3 PURA PYCARD RAC1 RAC2 RAD23A RAG1 RARRES2 RB1 RBCK1 REL RELA RELB REST RGS2 RHBDF2 RIPK3 RNASEL RNF125 RNF135 RORA RORC RPL19 RPS19 RUNX3 RXRA S100A10 S100A12 S100A8 S100A9 SAMHD1 SARM1 SCAMP5 SCARB1 SCN5A SELENOK SEMA3A SERPINB9 SERPINE1 SFTPA2 SFTPD SHARPIN SIAH1 SIAH2 SIGIRR SIGLEC10 SIGLEC5 SIGLEC6 SIGLEC7 SIGLEC8 SIGLEC9 SIRPA SIRT1 SKP2 SLAMF1 SLAMF6 SLAMF7 SLAMF9 SLC15A4 SMAD7 SMARCE1 SNAP23 SNCA SNX27 SOCS1 SOCS2 SOCS3 SOCS5 SOCS6 SPHK1 SPI1 SPINK5 SPON2 SPP1 SQSTM1 SREBF1 SRXN1 STAP2 STAT3 STAT4 STAT5B STAT6 SYP TBKBP1 TCF4 TECPR1 THBS1 TICAM1 TICAM2 TIRAP TLR1 TLR10 TLR2 TLR3 TLR4 TLR5 TLR6 TLR7 TLR8 TNF TNFAIP3 TNFRSF12A TNFRSF13B TNFRSF18 TNFRSF1A TNFRSF1B TNFRSF9 TNFSF10 TNFSF11 TNFSF9 TNIP1 TNIP3 TOMM70 TP53 TP63 TPP2 TPSB2 TPST1 TRADD TRAF1 TRAFD1 TRAIP TREM1 TREML2 TRIB2 TRIM13 TRIM21 TRIM22 TRIM24 TRIM25 TRIM26 TRIM27 TRIM37 TRIM45 TRIM50 TRIM55 TRIM56 TRIM58 TRIM6 TRIM61 TRIM63 TRIM67 TRIM7 TRIM71 TRIM8 TRPV2 TSC22D3 TXNIP TYK2 UCHL1 UCP2 ULK1 UNC5CL UNC93B1 USP4 VASP VDR VEGFA VENTX VLDLR WAS WDR62 WFDC12 WNT2B YJEFN3 ZBP1 ZC3H12A ZFPM2 ZMYND11

Column: Table_4.xls-laml_mut_hub-Hugo_Symbol
Caption: were mutated in the five samples. Detailed information on these mutations are provided in **Supplementary Table 4**  Click here for additional data file
Genes (6): ITGB2 MMP7 NFKB2 RAD23A STAT6 TRIM55
